Paper: PMC12801439
Gene lists read by software from the paper's tables and supplementary files (Rummagene). Names were converted to human gene symbols, whatever the organism studied; row order is not kept.

Column: 40164_2025_733_MOESM1_ESM.pdf-8-Gene
Genes (6): ITGAV, ITGB5, MMP9, PTP4A3, S100A8, S100A9
